Source: Rummagene, which extracts columns of genes from supplementary tables. Genes are given as human symbols even where the study used another organism, and not in the table's order.

Genes (5): ALKBH5, METTL16, METTL3, WTAP, YTHDF2
Column: 12967_2025_Article_7155.nxml-Table_1-m6A_modified_regulatory_factor

Paper: PMC12584274
